Paper: PMC11963311
Source: Rummagene, which extracts columns of genes from supplementary tables. Genes are given as human symbols even where the study used another organism, and not in the table's order.

Column: 12920_2025_Article_2125.nxml-Table_4-Gene
Genes (28): ALYREF CD3E CD59 CD6 CD8A CD96 CEBPE DPM2 EEF2 GP1BB HHEX HLA-DPA1 ICOS IKZF1 IL1R2 IRAK2 IRF4 ITGAL KRT39 LCK LRG1 NFKBIA NOTCH1 PSMG4 PTPN22 SEPTIN1 TBX21 TLR5

Column: 12920_2025_Article_2125.nxml-Table_5-Gene
Genes (8): ABO CEP97 FDPS HLA-DPA1 MUC5B NAPSA OBP2B PPP1R15A

Column: 12920_2025_2125_MOESM1_ESM.pdf-2-Gene
Genes (10): AKT1 IRF7 ISG15 ITGB2 MARK4 NFKBIA NOTCH1 SNAI1 TLR5 ZEB2
